Paper: PMC4290089
Source: Rummagene, which extracts columns of genes from supplementary tables. Genes are given as human symbols even where the study used another organism, and not in the table's order.

Column: 13059_2014_565_MOESM1_ESM.xlsx-Table_S1-Supplemental_Table_1A_-_Missing_genes_in_syntenic_blocks_ordered_according_to_chromosomal_location_in_lizard
Genes (182): ABCD1, ADCY4, AIF1, ANKRD23, AP2A1, APLP1, APOM, ARAF, ARHGEF25, ATL3, ATP6AP1, AVIL, AVPR2, BBS1, BCAT2, BGN, BRSK1, C19orf81, CA11, CALM3, CCDC159, CCHCR1, CCNP, CD37, CDC42EP5, CDH24, CDKN2D, CEBPE, CORO1A, CPT1C, CRB3, CYP2F1, DENND1C, DNAAF3, DNAJC4, DOC2A, DOCK6, DUSP9, EEF1AKMT3, EGLN2, EPN1, ERF, FAM120C, FBXL19, FERMT3, FGD1, FLT3LG, FOXA3, FOXH1, GARIN5A, GDI1, GLS2, GMPR2, GPR173, GSK3A, HAS1, HAUS4, HAUS7, HIF3A, HIGD1C, HOMEZ, HOOK2, HSPB6, IGLON5, IL27RA, IRAK1, IRF2BP1, IRF9, ITPKC, IZUMO2, JUNB, KANK2, KCNAB3, KCNK4, KCNK6, KCNN4, KDELR1, KIFC2, KIRREL2, KLC2, KMT2B, KMT5C, KREMEN2, LENG9, LRP10, MACROD1, MAMSTR, MAP3K10, MAP4K1, MAPK3, MARCHF9, MMP14, MRPL52, MYH14, MYPOP, NFATC4, NR1H2, NTN5, ODAD1, ORAI3, PACS1, PALM3, PARP2, PDZD4, PIM2, PLCB3, PLPPR2, PLXNA3, PLXNB3, PNCK, PODNL1, POU5F1, PPFIA3, PPP1R3E, PPP6R1, PRDX2, PRKACA, PROSER3, PRRC2A, PRRG2, PRSS8, PRX, PSPN, PTGIR, PTPRH, RAB1B, RAB3D, RBCK1, RCN3, REM2, RGL3, RIPK3, RLN3, RNF181, RPS6KA4, RRAS, S1PR5, SAPCD1, SERPINI2, SLC22A17, SLC6A16, SLC6A8, SLC7A7, SNX15, SPRED3, SPRYD4, STX4, SYN1, SYNGR4, SYT5, TBC1D10B, TBX6, TEAD2, TEP1, THTPA, TIMM29, TIMP1, TINF2, TM9SF1, TMC4, TMEM150A, TMEM187, TMEM205, TMEM88, TMEM91, TRIB3, TRMT1, TRPT1, TSPAN31, TSSK4, TUBB4A, TULP2, USP11, VSIG10L, VWA7, WDR87, WRAP53, YIPF2, YPEL3, ZNF385A, ZNF784, ZSWIM4

Column: 13059_2014_565_MOESM1_ESM.xlsx-Table_S1-Unnamed_8
Genes (263): ABCD1, ADCY4, ADGRE5, AIF1, ANKRD23, AP2A1, APEX2, APLP1, APOM, ARAF, ARHGEF25, ASF1B, ATL3, ATP2B3, ATP6AP1, AVIL, AVPR2, BCAT2, BCL7C, BGN, BICDL2, BRSK1, C14orf119, C14orf93, C19orf81, CA11, CACNG6, CALM3, CCDC159, CCDC88B, CCHCR1, CCNB1IP1, CCNP, CD37, CDC42EP5, CDH24, CDKN2D, CEBPE, CHMP4A, CLEC11A, CNTROB, CORO1A, CPT1C, CRB3, CYB5D1, DENND1C, DNAAF3, DNAH2, DNAJC4, DOC2A, DOCK6, DPP3, DUSP9, EEF1AKMT3, EFS, ELK1, EMP3, EPN1, EPS8L1, ERF, ESRRA, FAM120C, FBRS, FBXL19, FERMT3, FGD1, FGF21, FKBPL, FLT3LG, FOXA3, FOXH1, FUZ, GAPDHS, GARIN5A, GDI1, GLS2, GMPR2, GNG8, GPR173, GPR84, GRAMD1A, GSK3A, HAS1, HAUS4, HAUS7, HIF3A, HIGD1C, HOOK2, HSD17B14, HSPB6, IGLON5, IL27RA, IPO4, IRAK1, IRF2BP1, IRF3, IRF9, ITPKC, IZUMO2, JPH4, JUNB, KANK2, KCNAB3, KCND1, KCNJ14, KCNK4, KCNK6, KCNN4, KDELR1, KIFC2, KIRREL2, KLC2, KMT5C, KREMEN2, LAGE3, LRP10, LRRC8E, MACROD1, MAMSTR, MAP3K10, MAP4K1, MAPK3, MARCHF9, MDP1, MIA, MMP14, MMP25, MRPL52, MYH14, MYL6B, MYPOP, NFATC4, NPHS1, NR1H2, NTN5, NUCB1, NUDT22, ODAD1, ODAD3, ORAI3, PACS1, PALM3, PAQR4, PARP2, PDZD4, PELI3, PIM2, PKMYT1, PLCB3, PLEKHA4, PLPPR2, PLXNA3, PLXNB3, PNCK, PODNL1, POU5F1, PPFIA3, PPP1R3E, PPP1R3F, PPP6R1, PRDX2, PRDX5, PRKACA, PROSER3, PRR14, PRRC2A, PRRG2, PRSS53, PRSS8, PRX, PSMB11, PSME1, PSME2, PSPN, PTGIR, PTPRH, RAB1B, RAB2B, RAB3D, RASGRP4, RBCK1, RCN3, REC8, REM2, RETN, RGL3, RIPK3, RLN3, RPGRIP1, RPS6KA4, RRAS, S1PR5, SAC3D1, SAPCD1, SERPINI2, SERTAD1, SLC10A3, SLC22A17, SLC25A23, SLC33A2, SLC44A4, SLC6A16, SLC6A8, SLC7A7, SLC7A8, SNX15, SPHK2, SPRED3, SPRYD4, STAP2, STX10, STX4, STXBP2, SYN1, SYNGR4, SYP, SYT5, TBC1D10B, TBX6, TCF19, TEAD2, TEP1, THTPA, TIMM29, TIMP1, TINF2, TM9SF1, TMC4, TMEM143, TMEM150A, TMEM150B, TMEM187, TMEM205, TMEM86B, TMEM88, TMEM91, TRIB3, TRMT1, TRPM4, TRPT1, TSKS, TSLIG3C, TSPAN16, TSPAN31, TSSK4, TTC5, TTC9C, TTYH1, TUBB4A, TULP2, UBL4A, USP11, VSIG10L, VWA7, WDR49, WDR87, WRAP53, YIF1A, YIPF2, YPEL3, ZNF385A, ZNF784, ZSWIM4

Column: 13059_2014_565_MOESM1_ESM.xlsx-Table_S2-Supplemental_Table_2_Curation_of_misannotated_Ensembl_Entrez_Gene_and_RefSeq_genes_in_birds
Genes (28): ABCD1, ATP6AP1, AVPR2, CCHCR1, CYP2F1, FBRS, HIGD1C, MMP14, PACS1, POU5F1, PRR14, PRX, RBCK1, RIPK3, RLN3, SLC6A8, SLC7A7, SNX15, STXBP2, SYN1, SYP, TBX6, TMEM150A, TMEM205, TMEM88, TSLIG3C, TULP2, ZNF385A

Column: 13059_2014_565_MOESM1_ESM.xlsx-Table_S4-Supplemental_Table_4A_Evidence_supporting_the_presence_of_genes_in_avian_Entrez_gene_RefSeq_and_cloned_mRNA_databases
Genes (138): ADAMTS4, ADGRL1, AGAP2, AKT2, ALDOA, AP1G2, AP1M2, ASB16, ATG9B, ATP1A3, ATP4A, ATXN7L3, B4GALT3, BCKDK, CACNA1F, CDK2, CHD8, CLASRP, CNIH2, CNN1, COL11A2, COL1A1, COPZ1, CPNE5, CPSF1, CSRNP2, CYC1, CYP4F22, DCAF15, DDX39A, DHX16, DNAJB1, DPF1, ECSIT, ERBB3, EXOSC4, FAM171A2, FBXL12, FUS, GET3, GIPC1, GNL3L, GRIK5, GTF2F1, HNRNPUL1, HSPBP1, IDH3G, IKZF4, IMP4, IQSEC2, ITIH6, KAT8, KCNH2, KHSRP, LDLR, LENG8, LRRC4B, LSM2, LYSMD1, MAGED2, MAP2K7, MECP2, METTL3, MPND, MRPS18B, MYBPC2, MYL11, MYL6, NAA38, NACC1, NEDD8, NOS3, NRSN2, OLFM2, OSBPL7, OTUB1, OTUD5, PABPN1, PFKFB1, PGLYRP2, PIN1, PLD3, POLD1, PORCN, PPOX, PPP1R37, PPP1R9B, PPP4C, PPP5C, PQBP1, PRPF31, PSMB5, RAB5B, RASAL3, RASIP1, RBM23, RBMS2, RING1, RPS26, RTN3, RYR1, S100A10, SAMD1, SCN1B, SCNM1, SDHC, SEMA4C, SGCA, SHD, SHKBP1, SLC11A2, SMARCC2, SMC1A, SMG9, SNRPA, SOX12, SSR4, STIP1, STX1B, SUOX, SUPT16H, SYMPK, TBKBP1, TCF4, TFCP2, TGFB1, THEM5, TNNI3, TRAPPC1, TTC9B, U2AF2, USP39, VARS1, VKORC1, WDR45, XAB2, YIF1B, ZBTB12

Column: 13059_2014_565_MOESM1_ESM.xlsx-Table_S4-Unnamed_2
Genes (73): ACIN1, ADAMTS4, ADGRL1, AP1G2, AP1M2, ASB16, ATP1A3, ATP4A, ATXN7L3, B4GALT3, BCKDK, C19orf47, CACNA1F, CHD3, CIC, CLASRP, CNOT3, COL11A2, COPZ1, CPNE5, CPSF1, CYC1, CYP4F22, DCAF15, DDX39A, FAM171A2, GTF2F1, IDH3G, IQSEC2, ITIH6, KAT8, LENG8, LRRC4B, LSM2, LYSMD1, MAGED2, MAP2K7, MECP2, MED25, MRPS18B, NEDD8, NFE2, OLFM2, PABPN1, PIN1, POLD1, PPOX, PPP1R37, PPP5C, PRPF31, RASAL3, RBM23, RNASEH2A, SAMD1, SCN1B, SGCA, SHD, SMG9, SNRPA, SOX12, SUPT16H, SYMPK, TMEM147, TNNT1, TRIR, U2AF2, VARS1, VKORC1, WDR45, XAB2, YIF1B, ZBTB12, ZNF646

Column: 13059_2014_565_MOESM1_ESM.xlsx-Table_S5-Supplemental_Table_5_Annotation_of_false_positive_lizard_Ensembl_model_BLAT_alignments_to_the_chicken_genome
Genes (103): ABCD1, ADCY4, ADGRL1, ALAS2, AP2A1, ATP2B3, ATP4A, B4GALT3, BEST2, BRSK1, CACNA1A, CACNA1F, CALM3, CDH24, CEBPE, CHD3, CHD8, CNNM3, COL1A1, CORO1A, CPNE5, CYTH2, DOC2A, DOCK6, DUSP9, EFNB3, EGLN2, EHMT2, ELAVL3, EPN1, FFAR3, FLRT1, FOXA3, GAPDHS, GMPR2, GNG8, GPAA1, GPR173, GRAMD1A, GSK3A, GUCY2D, HAS1, HCFC1, HNRNPA1, IQSEC2, IRF2BP1, JUNB, KAT8, KCNA7, KCNAB3, KCND1, KCNJ14, KDELR1, KIF5A, KIFC2, KIRREL2, KLC2, LIN7B, LRRC8E, MARCHF9, MARK2, MMP14, MYH14, MYL6B, NFATC4, NR1H2, NRXN2, OLFM2, ORAI3, PACS1, PDZD4, PHKG2, PLPPR2, PLXNA3, POU2F2, POU5F1, PPFIA3, PPP6R1, PRRC2A, PTGIR, RAB1B, RAB3D, RGL3, RYR1, S1PR5, SALL2, SERPINI2, SHANK1, SLC6A16, SLC6A8, SLC7A8, SOX12, SPIB, SPRED3, SYT5, TBC1D10B, TMEM150A, TRIB3, TSSK4, USP11, WNK3, ZNF574, ZSWIM4

Column: 13059_2014_565_MOESM1_ESM.xlsx-Table_S5-Unnamed_3
Genes (138): ABCD2, ADCY1, ADCY2, ADCY7, ADGRL2, ADGRL3, ALAS1, AP2A2, ATP12A, ATP1A1, ATP2B1, ATP2B2, ATP2B4, B4GALT4, BEST4, BRSK2, CACNA1B, CACNA1C, CACNA1D, CACNA1E, CACNA1S, CALM1, CALML3, CDH11, CEBPA, CHD4, CHD5, CHD6, CHD7, CNNM1, CNNM4, COL1A2, COL2A1, COL3A1, CORO1C, CPNE7, CPNE8, CYTH2, CYTH4, DOC2B, DOCK7, DOCK8, DUSP6, DUSP7, EFNB1, EGLN1, ELAVL1, ELAVL4, EPN2, EPN3, FLRT2, FLRT3, FOXA2, FOXB1, FOXB2, FOXD3, FOXF1, GAPDH, GMPR, GNG2, GPR27, GRAMD1B, GSK3B, GUCY2F, HAS3, HCFC2, HNRNPA3, IQSEC3, IRF2BP2, IRF2BPL, KAT6A, KCNA10, KCNA2, KCNA4, KCNAB2, KCND2, KCND3, KCNJ4, KDELR2, KIF5B, KIF5C, KIFC3, KIRREL1, KLC4, LIN7A, LRRC8A, MARCHF4, MARK1, MMP15, MYH10, MYH7B, MYH9, MYL3, NFATC1, NPR2, NR1H3, NRXN1, NRXN3, OLFM1, ORAI1, ORAI2, PDZRN3, PDZRN4, PHKG1, PLXNA1, PLXNA2, PLXNA4, POU2F1, POU2F3, POU3F1, POU3F4, PPP6R2, PRRC2B, PTGER2, RAB1A, RAB3A, RALGDS, RANGAP1, RYR2, S1PR2, SALL1, SHANK3, SLC6A15, SLC6A17, SLC6A9, SLC7A10, SOX11, SOX14, SPI1, SPRED1, TBC1D10A, TRIB1, TSSK3, WNK1, WNK4, ZNF668, ZSWIM5, ZSWIM6

Column: 13059_2014_565_MOESM1_ESM.xlsx-Table_S6-Supplemental_Table_6A_-_Genes_not_found_in_chicken_but_possibly_present_in_other_birds_based_on_RefSeq_Evidence
Genes (134): ADCK5, ANKRD39, ARHGAP9, ARL2, ASPDH, ATAT1, ATF6B, ATG4D, B9D2, BAG6, BCAP31, BLVRB, BOLA2B, BSCL2, C18orf54, C6orf136, CACNA1A, CACNG7, CACNG8, CAMSAP3, CARM1, CATSPERB, CCDC106, CCDC120, CCDC68, CCDC97, CCT8L2, CDK16, CDK4, CFAP126, CFP, CLEC17A, CLPP, CNNM3, COL5A3, CTDSP2, CYP27B1, CYTH2, DCC, DDIT3, DEDD2, DMPK, DMWD, DTX3, EFNB3, EHMT2, ELAVL3, EMC10, ESYT1, FAM3A, FAM50A, FFAR3, FKBP2, FLRT1, FOXP3, GABBR1, GEMIN7, GNG3, GPAA1, GPKOW, GPT, GUCY2D, HDAC6, HIPK4, HIRIP3, IRGC, JOSD2, KASH5, KCNA7, KIF5A, LENG1, LETMD1, LIN7B, LTBP4, MARK2, MBD6, METTL1, MPZ, NDUFA3, NDUFB7, NKPD1, NOP9, NRXN2, OPLAH, OS9, PAFAH1B3, PDLIM2, PET100, PHF8, PIP4K2C, POLI, POU6F1, PPP1R14A, PPP1R16A, PPP1R18, PRKCG, PRR12, PRRT1, PSENEN, PTPN18, RAB27B, RAB4B, RABGGTA, RPL18, RXRB, SALL2, SCAF1, SIPA1L3, SLC35A2, SLC39A4, SLC39A7, SPINT2, SRCAP, SRPK3, STARD6, SWSAP1, TBX21, TECR, TFE3, TGFBR3L, TLCD3B, TMED1, TMUB2, TRMT112, TSFM, TSPYL2, TSR2, UBL5, VMA22, WNK3, YJU2B, ZNF574, ZNF653, ZNF865

Column: 13059_2014_565_MOESM1_ESM.xlsx-Table_S6-Unnamed_2
Genes (84): ARHGAP9, ARL2, ATF6B, ATG4D, BAG6, BCAP31, BEST2, BOLA2B, BSCL2, C18orf54, C2CD4D, C2orf68, CAMSAP3, CARM1, CATSPERB, CCAR2, CCDC106, CCDC68, CCDC97, CCT8L2, CD22, CD2BP2, CLEC17A, CNNM3, COL5A3, CTDSP2, DCC, DEDD2, EFNB3, EHMT2, EMC10, EPOR, FAM3A, FAM50A, FFAR1, FFAR3, GABBR1, GNG3, IRGC, KASH5, KDM6B, KRI1, LIN7B, LTBP4, MBD6, MPZ, NOP9, NOSIP, NUMBL, PAFAH1B3, PHF8, PHKG2, POLI, PPP1R12C, PPP1R14A, PPP1R18, PRKCSH, PRR12, PRRT1, PSENEN, PTPN18, RAB27B, RAB4B, RABGGTA, RNF31, RPL18, RXRB, SALL2, SCAF1, SIPA1L3, SLC35A2, SLC39A7, SPINT2, SRCAP, SRPK3, STARD6, TBX21, THOC6, TIPE2, TMED1, TRMT1, TRMT112, TSPYL2, ZNF865

Column: 13059_2014_565_MOESM1_ESM.xlsx-Table_S7-Supplemental_Table_7_Genes_previously_reported_as_missing_in_birds
Genes (18): BGN, CORO1A, CPT1C, CYP2F1, DUSP9, GLS2, HAS1, MAPK3, MMP14, NPHS1, PALM3, PSPN, PTGIR, REC8, RETN, SYN1, TBX6, TSSK4

Column: 13059_2014_565_MOESM1_ESM.xlsx-Table_S8-Supplemental_Table_8_Assessment_of_the_presence_of_avian_missing_genes_in_crocodilian_genomes
Genes (270): ABCD1, ADCY4, AIF1, ANKRD23, AP2A1, APEX2, APLP1, APOM, ARAF, ARHGEF25, ASF1B, ATL3, ATP2B3, ATP6AP1, AVIL, AVPR2, BBS1, BCAT2, BCL7C, BGN, BICDL2, BRSK1, C14orf119, C14orf93, C19orf81, CA11, CACNA1A, CACNG6, CALM3, CCDC159, CCDC88B, CCHCR1, CCNB1IP1, CCNP, CD37, CDC42EP5, CDH24, CDKN2D, CEBPE, CHMP4A, CLEC11A, CNTROB, CORO1A, CPT1C, CRB3, CYB5D1, CYP2F1, DENND1C, DNAAF3, DNAH2, DNAJC4, DOC2A, DOCK6, DPP3, DUSP9, EEF1AKMT3, EFS, EGLN2, ELK1, EMP3, EPN1, EPS8L1, ERF, ESRRA, FAM120C, FBRS, FBXL19, FERMT3, FGD1, FKBPL, FLT3LG, FOXA3, FOXH1, FUZ, GAPDHS, GARIN5A, GDI1, GLS2, GMPR2, GNG8, GPR173, GPR84, GRAMD1A, GSK3A, HAS1, HAUS4, HAUS7, HIF3A, HIGD1C, HOMEZ, HOOK2, HSD17B14, HSPB6, IGLON5, IL27RA, IPO4, IRAK1, IRF2BP1, IRF3, IRF9, ITPKC, IZUMO2, JPH4, JUNB, KANK2, KCNAB3, KCND1, KCNJ14, KCNK6, KCNN4, KDELR1, KIFC2, KIRREL2, KLC2, KMT2B, KMT5C, KREMEN2, LAGE3, LENG9, LRP10, LRRC8E, MACROD1, MAMSTR, MAP3K10, MAP4K1, MAPK3, MARCHF9, MDP1, MIA, MMP14, MMP25, MRPL52, MYH14, MYL6B, MYPOP, NFATC4, NPHS1, NR1H2, NTF4, NTN5, NUCB1, NUDT22, ODAD1, ODAD3, ORAI3, PACS1, PALM3, PAQR4, PARP2, PDZD4, PELI3, PIM2, PKMYT1, PLEKHA4, PLPPR2, PLXNA3, PLXNB3, PNCK, PODNL1, POLI, POU5F1, PPFIA3, PPP1R3E, PPP1R3F, PPP6R1, PRDX2, PRDX5, PRKACA, PROSER3, PRR14, PRRC2A, PRRG2, PRSS53, PRSS8, PRX, PSMB11, PSME1, PSME2, PSPN, PTGIR, PTPRH, RAB1B, RAB2B, RAB3D, RAB4B, RASGRP4, RBCK1, RCN3, REC8, REM2, RETN, RGL3, RIPK3, RLN3, RNF181, RPGRIP1, RPS6KA4, RRAS, S1PR5, SAC3D1, SAPCD1, SERPINI2, SERTAD1, SLC10A3, SLC22A17, SLC25A23, SLC33A2, SLC44A4, SLC6A16, SLC6A8, SLC7A7, SLC7A8, SNX15, SPHK2, SPIB, SPRED3, SPRYD4, STAP2, STX10, STX4, STXBP2, SYN1, SYNGR4, SYP, SYT5, TBC1D10B, TBX6, TCF19, TEAD2, TEP1, THTPA, TIMM29, TIMP1, TINF2, TM9SF1, TMC4, TMEM143, TMEM150A, TMEM150B, TMEM187, TMEM205, TMEM86B, TMEM88, TMEM91, TRIB3, TRMT1, TRPM4, TRPT1, TSKS, TSLIG3C, TSPAN16, TSPAN31, TSSK4, TTC5, TTC9C, TTYH1, TULP2, UBL4A, USP11, VSIG10L, VWA7, WDR49, WDR87, WRAP53, YIF1A, YIPF2, YPEL3, ZNF385A, ZNF784, ZSWIM4

Column: 13059_2014_565_MOESM1_ESM.xlsx-Table_S11-Supplemental_Table_11_Genes_whose_deletion_is_associated_with_traits_phenotypes_affecting_tissues_or_organs_that_are_absent_in_birds
Genes (10): BCAT2, BGN, DUSP9, EPN1, ERF, MMP14, NFATC4, NR1H2, PRSS8, TIMP1

Column: 13059_2014_565_MOESM1_ESM.xlsx-Table_S13-Supplemental_Table_13_Genes_associated_with_human_disease_and_or_syndromes
Genes (32): ABCD1, ATP2B3, AVPR2, BBS1, BCAT2, CEBPE, CORO1A, DNAAF3, DOCK6, ERF, FERMT3, FGD1, FUZ, GDI1, ITPKC, MMP14, MYH14, NPHS1, NTF4, ODAD1, PACS1, PRX, RETN, RPGRIP1, SLC6A8, SLC7A7, STXBP2, SYN1, SYP, TINF2, TRPM4, WRAP53

Column: 13059_2014_565_MOESM1_ESM.xlsx-Table_S15-Supplemental_Table_15_Possible_functional_consequences_and_compensations_for_genes_associated_with_lethal_and_disease_phenotypes_in_mammals
Genes (35): ABCD1, ARAF, ATP2B3, ATP6AP1, BCAT2, BGN, CEBPE, CORO1A, CPT1C, CYP2F1, DNAAF3, DOCK6, DUSP9, FGD1, FOXH1, FTSJ1, GLS2, HAS1, KMT2B, MARK2, MMP14, NPHS1, PALM3, PRX, PTGIR, RETN, SLC6A8, STXBP2, SYN1, SYP, SYT5, THTPA, TSSK4, WRAP53, ZNF385A

Column: 13059_2014_565_MOESM1_ESM.xlsx-Table_S16-Supplemental_Table_16_Human_tissue_specific_expression_of_avian_missing_genes
Genes (161): ABCD1, ADCY4, AIF1, ANKRD23, APOM, ARAF, ATL3, BBS1, BCAT2, BCL7C, BGN, BICDL2, BRSK1, C14orf119, C14orf93, C19orf81, CA11, CALM3, CCDC88B, CCHCR1, CCNP, CD37, CDC42EP5, CDH24, CDKN2D, CHMP4A, CLEC11A, CNTROB, CORO1A, CPT1C, CRB3, CYB5D1, DENND1C, DNAJC4, DOCK6, DPP3, DUSP9, EEF1AKMT3, EGLN2, EMP3, FAM120C, FBXL19, FGD1, FKBPL, FLT3LG, FOXA3, GAPDHS, GARIN5A, GMPR2, GPR173, GPR84, GRAMD1A, HAS1, HIF3A, HIGD1C, HOOK2, HSD17B14, HSPB6, IGLON5, IL27RA, IPO4, IRF2BP1, IRF3, ITPKC, KCNAB3, KCND1, KCNJ14, KCNK4, KCNK6, KIRREL2, KMT5C, KREMEN2, LAGE3, LRRC8E, MAP4K1, MIA, MMP14, MMP25, MRPL52, MYH14, NUCB1, NUDT22, ODAD3, ORAI3, PALM3, PAQR4, PDZD4, PELI3, PIM2, PLEKHA4, PLPPR2, PLXNB3, PNCK, PODNL1, PPP1R3F, PPP6R1, PRDX2, PROSER3, PRR14, PRRG2, PRSS53, PRX, PSME1, PTGIR, PTPRH, RASGRP4, RCN3, RIPK3, RNF181, RPGRIP1, RPS6KA4, SAPCD1, SERPINI2, SLC10A3, SLC22A17, SLC33A2, SLC44A4, SLC6A16, SLC7A8, SNX15, SPIB, SPRED3, SPRYD4, STX10, STX4, STXBP2, SYN1, SYNGR4, SYT5, TBC1D10B, TBX6, TEP1, TIMM29, TM9SF1, TMEM143, TMEM150A, TMEM150B, TMEM187, TMEM205, TMEM86B, TMEM88, TMEM91, TRIB3, TRMT1, TRPM4, TRPT1, TSKS, TSLIG3C, TSPAN16, TSSK4, TTC9C, TTYH1, TULP2, UBL4A, VWA7, WDR49, YIF1A, YIPF2, YPEL3, ZNF784, ZSWIM4

Column: 13059_2014_565_MOESM1_ESM.xlsx-Table_S17-Supplemental_Table_17_Orthogroup_analysis_of_the_avian_missing_genes_presented_in_Supplemental_Table_15
Genes (40): ABCD1, ARAF, ATP2B3, ATP6AP1, BCAT2, BGN, CEBPE, CORO1A, CPT1C, CYP2F1, DNAAF3, DOCK6, DUSP9, EGLN2, FGD1, FOXH1, GLS2, GSK3A, HAS1, HIF3A, KIRREL2, KMT2B, MAPK3, MMP14, NPHS1, NR1H2, PALM3, POU5F1, PRX, PTGIR, RETN, SLC6A8, STXBP2, SYN1, SYP, SYT5, THTPA, TSSK4, WRAP53, ZNF385A

Column: 13059_2014_565_MOESM1_ESM.xlsx-Table_S18-Supplemental_Table_18_Avian_genes_on_unplaced_chromosomes_representing_partial_sequences_with_no_synteny_verification
Genes (107): ABCF1, ACKR5, ADCY6, AKAP8L, ANKRD52, APEX1, ARF3, ATG101, ATP5F1B, BAX, BLOC1S3, BORCS6, BRD4, C1QL4, C5AR1, CACNB3, CALR, CCNT1, CELA1, CFP, COQ10A, CSAD, CYP21A2, DAZAP2, DCTN2, DNAJC22, DNM2, DRC2, EMC4, ESPL1, ETFB, ETHE1, EXOSC5, FARSA, FBXW9, FKBP11, FKRP, FLOT1, FMNL3, GALNT6, GLI1, GRM6, HOXC10, HOXC11, HOXC12, HOXC13, HOXC6, HOXC9, HSPA12B, ILF3, KANSL2, KEAP1, KLHL33, LIG1, MBOAT7, MCOLN1, MIP, MVP, MYADM, MYO1A, NR4A1, OSGEP, PAN2, PPP1R10, PRIM1, PRPH, PRR13, PSMD8, PTGES3, QPRT, R3HDM2, RDH5, RELB, RNF41, RPL13A, RUVBL2, S100A11, SAE1, SDR39U1, SETD1A, SHMT2, SKIC2, SLC17A7, SLC44A2, SLC61A1, SMUG1, SNRNP70, SP1, SPATS2, SPRYD3, SPTBN4, STAC3, STAT6, STRN4, SUPT5H, SYT3, TARBP2, TMEM106C, TNPO2, TPPP2, TYK2, UBA1, VDR, WDR83OS, WNT1, ZBTB39, ZNF668

Column: 13059_2014_565_MOESM1_ESM.xlsx-Table_S18-Unnamed_10
Genes (111): ABCF1, ACKR5, ADCY6, AKAP8L, ANKRD52, APEX1, ARF3, ATG101, ATP5F1B, BAX, BLOC1S3, BORCS6, BRD4, C1QL4, C5AR1, CACNB3, CALR, CCNT1, CELA1, CFAP119, CFP, CLIC1, COQ10A, CSAD, CYP21A2, DAZAP2, DCTN2, DNAJC22, DNM2, DRC2, EMC4, ESPL1, ETFB, ETHE1, EXOSC5, FARSA, FBXW9, FKBP11, FKRP, FLOT1, FMNL3, GALNT6, GLI1, GRM6, HOXC10, HOXC11, HOXC12, HOXC13, HOXC6, HOXC9, HSPA12B, ILF3, KANSL2, KEAP1, KLHL33, LIG1, MBOAT7, MCOLN1, MIP, MVP, MYADM, MYO1A, NR4A1, OSGEP, OXA1L, PAN2, PPP1R10, PRIM1, PRPH, PRR13, PSMD8, PTGES3, QPRT, R3HDM2, RCE1, RDH5, RELB, RNF41, RPL13A, RUVBL2, S100A11, SAE1, SDR39U1, SETD1A, SHMT2, SKIC2, SLC17A7, SLC44A2, SLC61A1, SMUG1, SNRNP70, SP1, SPATS2, SPRYD3, SPTBN4, STAC3, STAT6, STRN4, SUPT5H, SYT3, TARBP2, TMEM106C, TNPO2, TPPP2, TYK2, UBA1, VDR, WDR83OS, WNT1, ZBTB39, ZNF668
